Paper: PMC3144372
Source: Rummagene, which extracts columns of genes from supplementary tables. Genes are given as human symbols even where the study used another organism, and not in the table's order.

Column: 12248_2011_Article_9279.nxml--Genes
Caption: treated with 20.0 μg/mL of EENL for 24 and 48 h relatively increased (Table **I**)  Up-regulation of mRNA Expression Levels of 40 Genes in C4-2B Cells Treated with 8.0 μg/mL and PC-3M-luc2 cells treated with 20.0 μg/mL of EENL for 24 and 48 h, Validated by Real-time PCR24 hABCG1AKR1B10AKR1C2AKR1C3ALDH3A2ALOX5ATF3CDKN1ACHAC1CLUCLEC7ACSTACYP1A1CYP1A2DDIT3DMRT1DNAJB9EGR1FOXC1FTH1GCLMGPNMBHINT3HMOX1LAMP3LY96MALAT1MDM2NQO1S100PSESN2SERPINB5SLC7A11SPINK1SPRR1ATRIM16TUBA1ATXNRD1WDR19ZNF143
Genes (39): EGR1 SESN2 ALOX5 GCLM ABCG1 SERPINB5 FTH1 CDKN1A AKR1B10 FOXC1 MDM2 TRIM16 GPNMB DMRT1 TUBA1A ATF3 WDR19 CSTA SPRR1A S100P SPINK1 CYP1A2 LAMP3 CYP1A1 DDIT3 CLEC7A TXNRD1 LY96 AKR1C2 AKR1C3 CLU ZNF143 SLC7A11 NQO1 DNAJB9 ALDH3A2 CHAC1 HMOX1 HINT3
